Source: Rummagene, which extracts columns of genes from supplementary tables. Genes are given as human symbols even where the study used another organism, and not in the table's order.

Genes (7): CD274 CD80 CD8A CSF1R FOXP3 MPO MRC1
Column: oyae170_suppl_supplementary_tables.docx-5-Antibody

Paper: PMC11630758
